Gene lists read by software from the paper's tables and supplementary files (Rummagene). Names were converted to human gene symbols, whatever the organism studied; row order is not kept.

Genes (25): IGFBP5, TOX2, TNFRSF9, ATF3, EBF2, S100A4, LAMP3, HHIP, C11orf87, ELN, L1CAM, RASD2, RGS4, NPAS2, CRELD2, LCP1, DHRS9, SPATA18, ABLIM3, TBX1, TNFRSF11B, HLA-C, HLA-B, HSPA5, CANX
Column: DataSheet1.pdf-10-gene_name

Genes (23): CSMD2, CD9, NTF3, ERAP2, THBS2, HSPA2, ICAM5, MYH3, ERO1B, POU3F3, ALOX5AP, B3GALT5, ANK3, DDIT3, PTPRN, DKK1, CAPN9, EPAS1, BNC1, SDF2L1, KLHDC7B, FOSB, HERPUD1
Column: DataSheet1.pdf-11-SLCO3A1

Genes (26): S100A6, DYSF, G0S2, CYTIP, CADPS, SALL1, PDPN, TMEM132B, CRISPLD2, AGPAT1, NDRG1, LUZP2, CLDN1, GABRA5, FBLL1, NTN4, PCDHGA7, AMZ1, LMO2, TNFSF4, CXCL2, LRRC15, RPS28, COL18A1, CDH10, EEF1A2
Column: DataSheet1.pdf-12-OTOGL

Genes (24): DNAJB9, AP1S3, CACNG7, PRKCZ, MEDAG, ARK2C, FAS, KRT19, MSX1, PLPP3, NFASC, ICAM1, TLR7, PDIA4, CDKN1A, CPA4, GALNT14, CUTA, CELSR1, VEGFA, ULBP1, BMP2, LAMC2, PTCHD4
Column: DataSheet1.pdf-13-IL18R1

Genes (21): RPS27L, ASS1, TRPV2, LRRC49, TFAP2C, NETO1, PPP1R15A, SORBS1, DEPP1, PRDM16, TLL1, CACNG4, GPR37, CD274, AMPH, SLC22A15, IRF1, NIBAN1, RPS9, HKDC1, DENND2A
Column: DataSheet1.pdf-14-TXNIP

Genes (23): TNFRSF19, RIPK4, PLIN2, MOCOS, CDH6, SQSTM1, AKNA, PCBP3, PCDH18, JAM2, SORCS2, LARGE1, XIRP1, PALMD, LAMB3, CRLF1, PTPRD, BMP4, NRXN3, RASD1, BHLHE41, GABRA3, STEAP3
Column: DataSheet1.pdf-15-EMP3

Genes (24): ERN1, THBD, AJAP1, APELA, PCDHGA6, MALL, CUZD1, IGLON5, MAFF, IL31RA, FST, ATF7IP2, IGSF9B, TNIP3, S100A10, HTR2B, SCAMP5, DNAJC3, MAMLD1, PCDHA6, LGALSL, IRX1, CST3, NHSL1
Column: DataSheet1.pdf-16-DGKI

Genes (24): TBX3, GATA3, PKP2, NKX6-1, SSTR1, SLC39A14, LDLR, ARHGAP26, AFAP1L2, APBB1IP, QNG1, DNAJA4, MXD1, CFAP43, CNNM1, PEG3, ARC, EDA2R, FRAS1, RPL22L1, RAB39B, PCNA, RCN3, PLPPR3
Column: DataSheet1.pdf-17-ANKRD20A5P

Genes (24): ACAT2, CAMK2A, SLC15A3, CELSR3, PTPRU, ZNF736, DNM3, INHBE, TRIB3, HS3ST3A1, FOS, NSUN7, ELMOD1, TCF19, INTS3, IGSF9B, GUCY1A2, HSPA6, ANGPTL4, ADGRG6, GABRR2, IL6, RRM2B, PTPRH
Column: DataSheet1.pdf-18-IL16

Genes (25): CDH23, SIK1, RXFP4, DMD, TMEM200C, AHNAK2, ZNF558, SDK1, CPED1, SCUBE3, SLC17A9, DDB2, SLFN11, ETS2, DNAJB11, VAT1L, CTSC, TIMP1, PRKCE, TMSB15A, GSAP, PDZRN3, FLG, CILP2, GDF6
Column: DataSheet1.pdf-19-ZFAND2A

Genes (24): SH3BGRL2, DNAJC6, GDNF, SOX11, STYK1, TIE1, SLC6A15, NKD1, TMEM132A, MDM2, IGSF10, ZMAT3, DHRS2, CD82, FICD, CCNYL1, DDIT4, TYMS, LAYN, PAX9, MEGF10, HHEX, JPH2, SMOX
Column: DataSheet1.pdf-20-GNAZ

Genes (25): GAP43, MAGEB17, RRAD, ATP1A2, REPS2, PPFIA4, SYCP2L, HGF, FMNL1, PLXNA4, VDR, SNAP25, TNC, TIMP3, TWIST2, ADAM33, PCDHGA3, SLFNL1, MTCH2, SPX, EDEM1, GCH1, ELOVL6, PRRX1, CD24
Column: DataSheet1.pdf-21-FOXD1

Genes (5): PLEKHA6, ATP6V1C2, ABCB4, ADM2, DIRAS3
Column: DataSheet1.pdf-22-RASGRF2

Paper: PMC13812852
